Paper: PMC3873431
Gene lists read by software from the paper's tables and supplementary files (Rummagene). Names were converted to human gene symbols, whatever the organism studied; row order is not kept.

Column: pone.0085126.nxml--Name
Caption: in Beacon Designer (PREMIER Biosoft, Palo Alto, CA, USA). Primer sequences are shown in **table 1**  qPCR primer sequencesGUSBHPRT1GLUT1HK1HK2Ki67TK1
Genes (6): GUSB, HK1, HK2, HPRT1, SLC2A1, TK1
